Paper: PMC8326519
Source: Rummagene, which extracts columns of genes from supplementary tables. Genes are given as human symbols even where the study used another organism, and not in the table's order.

Column: Table3.DOCX-0-Query
Caption: Click here for additional data file
Genes (49): ACTBL2, ADGRF1, ADORA2B, ANXA1, AREG, ARL6IP5, ASPH, CAST, CAV2, CLDN12, CRTAP, CST6, DPY19L1, FAS, GNA15, HPGD, IL27RA, ITGA3, IVL, LDAF1, LGALS3, MAPKAPK3, MDFIC, MET, MMP28, MPZL2, MYOF, NT5E, PHLDA3, PITPNM3, PLS3, PON2, RAB27B, RAB38, RBKS, REEP6, S100A10, S100A6, SDC4, SGMS2, SH3RF2, SPRED1, SPRY2, SRD5A3, STEAP3, TIPARP, TMEM43, TXNDC17, WNT7B

Column: Table3.DOCX-1-Query
Caption: Click here for additional data file
Genes (49): ASCL1, ATOH7, ATP6V1B1, C1orf115, CALCA, CALCB, CBFA2T2, CCAR1, CCNJ, CPT1A, DNMT3A, ENO3, F7, FAM222A, GFOD2, GNAZ, GPT2, GSE1, IDH2, KDM2B, KIAA1549, KIF1A, KIF5C, KLHL25, MARK1, MLLT11, MSI1, MTERF2, MTMR7, NEB, NEURL1, NFYB, NTNG2, PAH, PHF8, PHGDH, PLEKHG5, PPARGC1A, PPM1H, PROSER1, RET, RNF183, RNFT2, SEC61A2, SLC38A8, SMAP1, SMARCD1, STUM, SYCP2L
